Paper: PMC12748969 (part 1 of 3)
Source: Rummagene, which extracts columns of genes from supplementary tables. Genes are given as human symbols even where the study used another organism, and not in the table's order.

Column: 41467_2025_66726_MOESM7_ESM.xlsx-1b-Figure_1b_DEG_analysis_between_AD_vs_ND_Sex-specific
Genes (243): RBP1 SPTA1 DRD4 WDR76 FOLH1 TTLL6 CIP2A H3C15 MRPS6 NTM ZNF592 IL2RG UACA ACOX1 MEIS3 HMGB2 HESX1 BRD9 ARG2 POGK RHCE NRIP2 PRELP KXD1 ADM5 NYNRIN RND2 DNAH11 SOD3 PKD1L2 ZBBX ERVH48-1 IGFBP1 CHRDL2 SLC38A2 FTL HSD17B8 RIDA CCDC191 ADAMTSL4 CCDC15 HSD17B13 MAPKBP1 ADCY4 PTN NEK1 CREB3L4 S100B HSDL2 CMTM5 SPACA5 CCL25 TPO RPL29 FUT5 IFIT1B BUB1 AQP6 NUP62CL NEK3 AGRP KHDC3L ASIP CYP11A1 GPR39 USP31 ANKRD30B APOBEC3B ZNF853 MATN3 A2ML1 DDX39B ALDH1A1 INTU ITPRIPL1 UNC13D ANGPT1 CNTF ADAMTS2 LRTOMT HBA2 FIZ1 CFB TUBB2B KLHL17 CPT2 MDK MARCKSL1 LIMS2 VAT1 NALF2 CIB1 DOK3 COL5A2 NANOG LDLRAD2 TTYH1 RBPJL NOL3 GIPR ANKRD53 GAREM2 C12orf71 JADE2 SLC6A12 SLCO2A1 ALDOB APLN TLCD1 MKRN2OS DRICH1 PKP1 LARP1B ZNF442 PIGF H3C14 C6orf132 FAM228B HBB TINAG UBAP2 ZNF334 SEMA3F ALOX15B TRAPPC6A APOM HMGCL SLC6A9 PALM3 NKIRAS2 HOOK2 CATSPER4 PYY SCGB1D2 MAP1LC3B2 ZMAT1 CCL19 TMCC2 MAL ODR4 OR2K2 CHRNA5 HMGN2 HRC KEL HSPB2 CTLA4 PAAF1 HEXIM1 FANCC CNTNAP3B SOCS1 RAB29 MPV17L2 SHE TET1 ZNF114 C22orf31 CP MSRB1 COL11A1 TRIM6-TRIM34 H2BC21 H2AC18 TZMP1 SLC4A11 AHSP CA12 C16orf89 PRAP1 KIF5A PIK3CD GLI1 RPRM H1-5 TEKT4 ATF7IP2 PFKP RNF31 EMD CCDC122 NPEPL1 GGTA1 TRIB1 GRB7 SCG3 CLDN22 SH2D1B CIMAP1B SYTL1 SERPINA5 SLC2A4RG RGS20 SLC5A3 S100A13 NENF COL17A1 BGLAP CLIP2 CD69 FOXD4L1 LGALS4 RGS9BP CYP1A1 LTF CEP19 TIMELESS CCDC69 TEKT2 YIF1A S100A4 IRAK2 CFH CLDN7 ANKRD62 TAGLN QDPR SLC45A2 MYOZ1 CHN2 CKMT2 ZCCHC17 H2BC13 ETV4 ROPN1 FCGR1A DYNLL2 NTSR2 SAMD4A FRAT2 DBT PPDPF NMUR2 CRNN CHODL FNDC11 MED29 PLLP MRGPRF TFDP2 HBA1 TAFA3 C10orf67

Column: 41467_2025_66726_MOESM7_ESM.xlsx-1d-Unnamed_1
Genes (83): SDHA CS NDUFAB1 SDHB PDHA1 OAT VDAC1 MFN2 SLC25A3 COXFA4 OXA1L ATP6V1C1 ATP6AP1 DLAT TOMM22 NDUFA9 ATP6V1E1 UQCRFS1 SLC25A11 TIMM17A ACADSB COX11 NQO2 MRPL15 PDHX COX7B NDUFV1 FH MRPS30 COX6C HCCS SLC25A5 COX5A MDH2 ATP6V1H GRPEL1 ATP1B1 LRPPRC PHYH GOT2 SUCLA2 MRPL35 IDH3A UQCRC2 UQCR10 MRPS22 COX7A2L ATP6V1G1 DLD OPA1 UQCRH NDUFB2 UQCRB VDAC3 TIMM10 AFG3L2 NDUFB8 NDUFS4 NDUFA5 NDUFB3 NDUFC2 ISCU MDH1 COX15 CYCS NDUFA6 MTX2 IMMT IDH3B SLC25A12 VDAC2 GPI COX10 TIMM8B NDUFS1 NDUFB5 ATP6V1D ISCA1 HSPA9 SLC25A4 PDP1 NDUFB6 NNT

Column: 41467_2025_66726_MOESM7_ESM.xlsx-3d-Fig_3d_Venn_diagram_reveals_the_number_of_genes_enriched_in_OXPHOS_and_other_neurodegenerative_disease_pathways_that_were_overlapping
Genes (59): NDUFA12 NDUFV1 COX6B1 ATP5MC3 UQCRQ NDUFA8 NDUFV2 NDUFC1 NDUFA10 NDUFA9 ATP5MG ATP5F1B NDUFA1 NDUFA5 UQCRB NDUFS2 NDUFS4 UQCR10 COX8A COX5B UQCRH PPA1 NDUFS7 NDUFS8 NDUFB10 NDUFB7 CYC1 NDUFB9 COX5A COX7C ATP5MC1 COX7A2 NDUFB11 SDHA ATP5F1C ATP6V1G2 NDUFA11 UQCRC2 NDUFA13 COX4I1 NDUFB5 ATP5PB UQCRFS1 COXFA4 ATP5PO COX7B NDUFS3 ATP5F1A NDUFB6 ATP5PD UQCRC1 ATP5F1D COX6C NDUFC2 SDHC NDUFS1 UQCR11 SDHB SDHD

Column: 41467_2025_66726_MOESM7_ESM.xlsx-3d-Unnamed_2
Genes (67): ATP5PD SLC25A4 COXFA4 ATP5F1B NDUFS2 NDUFA10 UQCRB NDUFS7 ATP5PB UQCRFS1 SDHD UQCRQ UBC COX8A COX5A UQCRH NDUFS3 NDUFB6 NDUFC1 NDUFA13 NDUFV1 ATP5F1C NDUFA11 NDUFB5 COX5B ATP5MC1 NDUFB10 NDUFA12 ATP5MC3 COX7B PSMB5 UQCR11 NDUFA1 ATP5PO COX7C ATP5F1D NDUFA8 SDHB NDUFA9 ATP5F1A TUBB3 PPIF CYCS NDUFB11 COX6C NDUFA5 SDHC SLC25A5 UQCR10 NDUFV2 NDUFS4 CYC1 NDUFC2 UQCRC2 ATF4 COX7A2 NDUFB9 VDAC2 TUBA8 NDUFB7 COX4I1 SDHA COX6B1 UQCRC1 GPR37 NDUFS1 NDUFS8

Column: 41467_2025_66726_MOESM7_ESM.xlsx-3d-Unnamed_4
Genes (69): PPIF TUBA8 SDHA NDUFS3 COX7A2 NDUFB5 NDUFC1 NDUFB11 COX8A COX7B SDHC NDUFA5 NDUFS8 HSPA8 NDUFA10 VDAC2 PSMB5 CYCS NDUFB6 NDUFV1 NDUFS2 TUBB3 UQCR10 NDUFC2 SDHD SLC25A4 UQCRB CYC1 NDUFV2 UQCRC2 NDUFA9 SDHB UQCRH NDUFB9 BAD COXFA4 NDUFA1 UQCRC1 NDUFS7 ATP5PD C1QC NDUFA11 NDUFB10 ATP5MC3 UQCR11 NDUFS1 NDUFA8 COX5B COX5A ATF4 COX7C C1QB ATP5F1A ATP5F1D ATP5PO UQCRQ NDUFA12 COX4I1 ATP5F1C COX6C NDUFA13 UQCRFS1 NDUFB7 NDUFS4 ATP5MC1 ATP5PB COX6B1 SLC25A5 ATP5F1B

Column: 41467_2025_66726_MOESM7_ESM.xlsx-3d-Unnamed_6
Genes (66): NDUFV2 NDUFC2 UQCRC2 NDUFS3 ATP5F1C NDUFS4 COX5B NDUFA10 COX6B1 SDHD SDHB KCNJ10 COX7B CYC1 ATP5MC1 NDUFB7 COX4I1 ATP5PD ATP5F1D NDUFS7 SOD2 NDUFC1 NDUFS8 NDUFB9 NDUFA13 TUBB3 COX7C ATP5PO UQCRQ ATP5F1A SDHA NDUFA11 UQCRFS1 NDUFA8 PSMB5 NDUFS2 UQCR10 UQCRB NDUFA9 COXFA4 ATP5PB NDUFV1 ATP5F1B TUBA8 COX5A NDUFS1 COX6C NDUFA12 ATP5MC3 COX7A2 UQCRC1 UQCRH NDUFA5 COX8A SDHC NDUFA1 SLC25A5 CYCS UQCR11 NDUFB11 PPIF NDUFB10 VDAC2 SLC25A4 NDUFB5 NDUFB6

Column: 41467_2025_66726_MOESM7_ESM.xlsx-3d-Unnamed_8
Genes (68): CYCS ATP5F1B TUBB3 UQCR11 SLC25A4 TUBA8 NDUFB11 ATP5PB COX6C ATP5F1A NDUFS4 ATP5F1D ATP5PD SDHD UQCRC2 COX6B1 NDUFS3 NDUFS7 NDUFS8 UQCRB NDUFA11 SDHA NDUFA8 COX5A NDUFB6 NDUFA5 UQCR10 NDUFV2 CYC1 ATP5PO UQCRC1 NDUFB9 NDUFB5 COX5B COX4I1 NDUFB7 NDUFS2 NDUFA12 ATF4 NDUFC1 NDUFA13 UQCRH NDUFA10 SLC25A5 UQCRFS1 IDE COX8A NDUFV1 BAD GAPDH ATP5MC3 ATP5F1C PSMB5 NDUFC2 COXFA4 UQCRQ VDAC2 ATP5MC1 COX7B SDHB NDUFB10 PPIF NDUFA1 COX7A2 COX7C SDHC NDUFA9 NDUFS1

Column: 41467_2025_66726_MOESM7_ESM.xlsx-3d-Unnamed_10
Genes (67): NDUFB5 NDUFC1 ATP5PD NDUFV2 COX6B1 NDUFS2 SDHB ATP5PO TUBA8 TUBB3 UQCR10 NDUFA12 UQCRH COX6C SDHD SDHA UQCR11 COX4I1 NDUFC2 NDUFV1 NDUFS4 COX5A NEFL ATP5F1A PSMB5 NDUFA13 UQCRC1 NDUFA9 COX7C NDUFS1 NEFM NDUFA10 NEFH NDUFB9 COX7B UQCRQ CHCHD10 ATP5MC1 NDUFS3 NDUFB11 ATP5PB ATP5F1D ATP5MC3 NDUFS8 NDUFB10 ATP5F1B CYCS COX8A COX7A2 NDUFA8 TOMM40L NDUFB6 UQCRB NDUFS7 NDUFB7 NDUFA5 NDUFA11 UQCRC2 ATP5F1C BAD COXFA4 ATF4 CYC1 COX5B NDUFA1 UQCRFS1 SDHC

Column: 41467_2025_66726_MOESM7_ESM.xlsx-3d-Unnamed_14; 41467_2025_66726_MOESM7_ESM.xlsx-3e-Unnamed_1
Genes (56): ATP5F1C ATP5PD ATP5F1D COX7B SDHD ATP5PB NDUFS3 NDUFB5 NDUFA10 ATP5MC1 NDUFA8 NDUFA12 UQCR10 COX6B1 NDUFS1 ATP5PO COX6C COX7C COX8A NDUFC2 UQCRH UQCRFS1 NDUFB6 ATP5F1A NDUFB9 NDUFV2 UQCRC2 NDUFC1 COX5B SDHB NDUFA13 UQCR11 NDUFS8 COX5A NDUFA9 NDUFS2 NDUFA5 UQCRQ NDUFA1 SDHC NDUFA11 NDUFB10 COXFA4 ATP5MC3 NDUFB11 CYC1 NDUFV1 UQCRC1 COX7A2 NDUFS4 ATP5F1B NDUFS7 COX4I1 NDUFB7 SDHA UQCRB

Column: 41467_2025_66726_MOESM7_ESM.xlsx-4c-Unnamed_5
Genes (263): DLD OGDHL HMGCS2 NDUFB7 NDUFB9 ALDOA OXCT1 SUCLA2 NDUFV1 PGK1 TSPO AHCYL1 PI4KA CHKA COX6A1 PIP4K2B NDUFS8 PLA2G3 ACSL3 PFAS PAICS PYGB GALC HK1 COX4I1 SDHB ELOVL5 COX5B SDHC PLCB1 COX6C NDUFAB1 AKR1B1 CYP2U1 IDH3G DLST MIF UQCR11 ALDH6A1 ATP6V1B2 LPGAT1 PIP4K2A LSS CDIPT PPA1 GPAM ATP6AP1 LDHA PLOD1 ATP6V0A2 PAFAH1B2 ENTPD4 MDH2 IDH3A ELOVL2 ASNS ACADM COX7A2L PLD2 FHIT UQCRQ ATP6V0B HMGCS1 NDUFS5 NDUFA1 CS PTGES2 APOE GPX4 COX5A ACAT1 DCK UQCRH PAPSS2 DHCR24 BDH1 ATP6V1H SYNJ2 CPT2 NDUFS7 HDC CPT1A PGAM1 ACO2 GRHPR NDUFS4 TPI1 CKB HADHA SORT1 NDUFA8 VDAC3 APOA1 HSD17B12 UCK2 ME3 NME7 VAPB ATP6V1D PGAM2 NDUFS3 HSD11B1 SQLE HIBADH DLAT ACACB CTPS2 IDH3B COXFA4 COX7C NDUFB8 ALDH3A1 GOT1 ATP6V1F NCEH1 CPT1C NME1 ASAH1 CBR3 ALDOB MTMR7 ACSL6 ALDH5A1 INPP5J NDUFS2 NDUFA9 UAP1 LDHB ADSS1 IARS1 PDE5A ENO1 PLA2G4A PLCB4 IDH1 ACADVL PDHB UQCRC1 AGL HSD17B7 ATP6V1C2 MSMO1 SDHA AMT ENTPD1 VDAC1 AK3 AMD1 PYGM VDAC2 ENPP6 GAPDH OGDH BCKDHA DHCR7 NDUFC1 MTMR2 LDLRAP1 NDUFB6 ACOX1 PLOD2 POLR2C ABAT HMGCR ELOVL6 PLCE1 ATP6V1G2 NDUFA5 KDSR GPD1 ENO2 ACADL ATP6V1E1 SGPL1 ENO3 ABCA1 CHDH ACLY DGKH CERK MTR SUCLG1 AKR1B10 IMPA2 ENPP1 COX10 GAD1 NSDHL ENTPD5 COX7A2 UPP1 SDHD DDO ACAA2 CYB5R1 CYC1 MDH1 CYP2E1 UQCRB CYP27A1 SGPP2 PDHA1 SPTLC2 PPA2 AK1 ASPA NDUFS1 NDUFB5 ADCY8 ACSS2 BCAT1 GSTZ1 GLO1 NDUFV2 AFMID GALT TKT CDS1 UQCRFS1 PIK3C2B PFKFB3 PRODH ATP6V1C1 AMPD3 COX8A SMPD1 FDFT1 PFKM GNE TALDO1 NDUFA10 PAFAH1B3 HEXB PIK3CG UQCR10 PFKP ACOT7 ATP6V0D1 PAPSS1 ENPP2 DGKG NDUFA11 PDE4A COX7B HADHB ACADSB GOT2 LDLR NDUFB10 ECHS1 TECR SETD7 POLR3GL COX6B1 UQCRC2 BCKDHB PGP GYS1 PTEN GLUD1 NDUFC2 ACAT2 EPHX2

Column: 41467_2025_66726_MOESM7_ESM.xlsx-7o-Unnamed_10; 41467_2025_66726_MOESM7_ESM.xlsx-S20c-Unnamed_10
Genes (21): PAOX ADA PTGIS ALDH3A1 GSR MTHFD1L UPP2 ACAT1 KHK HAL FMO1 ACOT4 HSD17B7 PGAM2 FAH UBE2E2 GALNT11 ACAD8 GPD2 ALDH1A1 PADI2

Column: 41467_2025_66726_MOESM7_ESM.xlsx-S1a-Unnamed_17
Genes (27): IL3RA IGFBP3 HKDC1 LTF AR IER3 SMC1A EIF2S3 APOC1 CAPG ATP6V1B1 TNFSF15 APOE CDC20 MSC CD40 ARG1 SLC25A6 PDLIM3 IL2RG EPB41 CAV1 KRT19 PIPOX HIPK2 OMD POMC

Column: 41467_2025_66726_MOESM7_ESM.xlsx-S7a-Figure_S7a_ERα_targets_extracted_from_the_CHEA_and_ENCODE_datasets
Genes (2116): ST6GALNAC6 SETBP1 DGKD MYO3A AAK1 ABCG5 TRIM11 PDCL3 GALNT17 EML4 ATP8B1 POPDC3 ATP10A CUX1 CDKN2AIP DNAJC11 ETNPPL PODXL SERF2 ADIPOR2 PNOC SYNPO ECHDC3 SOX7 MAP2K6 TLE3 IFT122 SCNN1B ZNF106 ADGRG1 WSCD2 GALNT16 MEGF9 AMBRA1 RXFP2 METTL2A NHEJ1 TNPO2 SCD5 MCUR1 GRAMD1B MICOS10 CACNA2D3 ACAP2 GLRB OR13C8 FAAH RADIL EGFR HGD NBPF15 PROZ GALNT15 PRKCZ TNR FBXL7 SSBP1 PKIG ACACA TMEM50B THADA PPP1R3B IRF2BPL RERG FMNL2 IL17D ADH4 GRIK4 MYL12B UBE2V1 SRGN FERMT1 TTR SNAPC3 USP1 MLXIPL APCDD1 GTF2IRD2 CD1D PPFIBP1 HAL ABHD14A PARP16 ARRDC4 MOXD1 NGEF SLC22A4 FAM20B TOB1 ACOT4 PITX2 TMPRSS11E TMED10 PTBP1 CRLF3 CLPX MRPL43 CCDC125 PDHA1 PRDM1 MAMDC2 CNGB3 PGPEP1 CNTN2 MAF UVRAG ERN1 BCL2 THBD CCDC171 NR1H4 CEP120 IL6ST SYT6 MOB3B ABR MTHFD1 ACSL5 ACOT2 PEX26 TRIM72 MKLN1 OSBPL1A EPS15L1 FOSL2 ABAT SERTAD2 VPS37C TNFSF15 TOP1 ZNRF1 ERC1 MARK2 SPTLC2 HDAC7 DDAH1 LYST ADAM12 BBC3 BFSP1 DSCAM ANKRD44 SLC16A2 SIK1 PIGP CCDC117 IGSF3 PRKAR2A TIMP3 FGL1 PCTP TENT4B FRMD4B TACC1 TBCE DYNLRB2 ARRDC2 MOV10 PARD3 TRIP4 RAB2A BMF MAST4 MPDZ ITGB5 SPP2 EVL MMP19 NT5C1B MYO6 ANO6 GNGT1 AR PRXL2A TNFAIP2 ATP12A CCL28 ANKRD50 GDF15 TARS1 BCL6 INHBB STAC2 RPS16 ABHD2 ISG20 CYP21A2 RGPD5 UST PMCH PTBP2 SLC22A1 ZNF804A DGUOK SLC17A1 AVP DUSP23 SNN ESAM YBX3 TMOD1 CRP ST3GAL3 PCP4L1 PLEKHG1 AFF3 SYBU RDH5 ITGB3 EFNA1 CELSR2 UBR5 DLGAP1 MS4A7 PELP1 ACOT12 ONECUT3 MTDH PARP8 BICC1 POMGNT2 ITGA10 SMARCA2 SCARA5 NKAIN3 FAM3B RCAN1 DACT2 COMT SEC13 COL4A6 SPIRE2 HOXC13 ZNF341 ZNF525 ANGEL1 CDCA7 TFPI2 CCDC57 COBL ARHGAP31 ABCC5 CTC1 CITED2 OAF WWP1 CNST CAPN5 SAR1B SPON1 SCYL3 HSF2 NKD2 UTS2 HOXC10 CASP8 MBNL2 PTDSS2 SRP9 CES3 SLC26A7 COXFA4 HS6ST2 INTU SLC44A1 RAB44 MYO16 RPS27L PHAX IGDCC4 HJV H2AC21 FXR1 CYP1A1 NPLOC4 GRM4 BIK ADAM19 RBMS3 TBL1X SLC25A15 ZBTB37 MAP4K4 MAPKAPK2 PADI1 GATA6 ARSG SLC25A12 AFAP1 TCF7L2 CALML5 COPS8 ABCB1 HMBOX1 ROR1 DLC1 CLEC14A STAT2 COMMD10 MYH9 PLA2G6 RALGPS2 MED4 CRAT ARHGEF19 HAND2 IKZF2 MYO5C RSPO3 PHC2 PHACTR1 SF3B1 ABCA8 ITFG2 NIBAN1 CDH5 CCDC83 TLN2 RNASE11 CD55 AFF1 CD180 ARHGEF10L TMEM185A RNMT MYOCD FLT4 BRIP1 DNM3 DOK7 ARID2 XPR1 GNG2 PADI2 ECE1 ETFA PPP1R21 BPIFC SEMA3E HSD17B11 SGMS1 CCDC6 ASPG SDC3 UROC1 PANK2 FGD6 FAP MYOM2 SFTPB RFC5 TFAM IGF2R PLEKHG3 SLC7A1 PARD6B TRERF1 ADAMTS19 HERC1 PGS1 TNKS2 TEC ACTN1 VWA2 ARMC2 WNT10B PALM2AKAP2 MAPT CYP27A1 ENAH SLC39A7 TMEM121 TLE4 ZNF423 CHD3 ANKRD55 ITIH1 SYNJ2 PBX1 KCNE4 SLC8A1 ZC3H7B DCAF4 RAP1GAP2 APLF NVL ITPRID2 PID1 CELF2 CASP7 ID4 SOX11 SCAP STK24 TANC1 TM4SF4 MPPED1 DCDC2 MICAL2 SOX3 TMEM87A RAI1 ZNHIT6 NEGR1 SERPINA11 EGR3 NRXN3 LTF AP3S2 LTO1 PRKAR2B NFE2L2 NID2 ARHGEF3 BNC2 RNF5 HMCN2 FARP1 GALNT7 NCOR2 SLC19A2 RCN1 MRTFA MRPS18A SKAP2 SMAD5 BCAM NUP58 SLC26A8 EPB41 BANF2 DGKI RNF144B SDC4 NBPF20 MED24 TPST1 ICAM5 BNIP1 ARL3 B3GLCT MEGF11 CPED1 SHPRH ADCY5 ARAP3 MDFIC MARVELD1 CDC42EP1 ECM2 PPARGC1A CACNA2D2 BIRC5 VKORC1 ANXA5 ST3GAL5 FAIM CUBN PKN1 AGO2 VCPIP1 PPIB DYM RB1CC1 CERS2 TNFRSF12A SLC25A19 AKT2 CLDN9 AEBP1 CD320 STAT5B CERS1 NEDD4L LSM10 SLCO2B1 BCAS3 CHUK UBTD2 ADAMTS3 TAS2R1 SLC27A6 ZNF552 SRSF2 RRAS2 PRDM2 ITM2C ERC2 VPREB3 HSPA12B GALNT11 PDCD1LG2 HIBADH GYPC NXPH3 CA12 SAA2 RCAN2 B4GALT5 CALM1 ADH1A IL1R1 ARHGEF12 TP63 TGFBR3 CEMIP CAP2 TSPAN3 ARPP19 COL23A1 PIM3 TLE1 GRIK3 SNX29 ELN EPAS1 BARX2 MACF1 PICALM SLC35C1 IL1R2 GPR149 OGA PLK3 USP10 IGFBP1 CHST9 CREB1 PAN3 TCF12 DUSP16 PNPLA7 ADAMDEC1 CDKN1A VTCN1 DSTN LRTM1 MRPL22 TEFM TSHZ2 HS3ST5 PABPC1 SPSB1 PCNX2 SSR3 JARID2 CMAS MTNR1B CD83 CTSB SGK1 TENM2 CD82 PROC XRCC5 CSMD1 AHCYL2 ITGA9 TRPS1 MAP6 CDH12 ZNF146 H2AZ1 MYOG EFEMP1 CCDC141 FUNDC1 OSGIN1 GPC6 RAD51B TNFSF10 SRGAP1 RARA RB1 C1QTNF3 GPT2 SLC7A11 GPR83 PDE2A CLCF1 PMEPA1 ATP2B1 SMARCA4 FOXP1 SERPINC1 ZP1 GAS7 GK2 ZNF611 FHIP2A ADAMTS5 MAX COL3A1 STK3 PMPCA TMEM86A DENND2A TOMM40L PDE11A MAML2 ENO1 GCAT PRKD3 ZEB2 PAH BSG OGN SLC35F3 GLI3 TCOF1 COL4A4 MAP2K4 IGSF8 RAP2B CNN3 CAPN13 MFN1 C9 PDZRN3 MBP HSD17B2 LRCH1 STUB1 DEPTOR MYO5B DENND4C TRABD2B EDNRA RAB31 INSIG2 DESI2 PRELP AP3B1 RGL1 TGFBI SLC31A1 CTTNBP2NL MLPH QPCT TNIP3 BCAR3 GPM6B SLC35F1 LRRC8E STXBP6 RBM25 COL4A2 ARHGAP12 FNDC3B TSGA13 NDUFS1 SRGAP2 TFF3 AHCYL1 ASB16 ARFGAP3 ADGRA3 PRF1 PDE7B NDUFS2 NNMT FOXD2 POLR2E RSAD2 PRLR NAV1 GSTA1 ICAM3 TM4SF1 CALML4 RPS23 TNS1 SLC2A1 SGIP1 G6PC1 NUP155 BAHCC1 EML1 CHST11 HIF1A SCOC GNPNAT1 SSH1 CAMK1G TET2 CASR HES1 SNX24 CROT RERE PXK PPARA HNF4A CD86 JPH4 PTPN14 VPS37B RNPEP CLIP1 SNCAIP TMEM106B SERPINE2 OLFML1 ENC1 FAM163A CPEB4 PCYT1A RSPO1 LRRC49 ADAMTSL3 SPTLC1 ATG7 LRRC52 BRF1 SRSF1 TMPRSS2 CLEC16A CTIF SMTN MRPS22 SLC25A33 EPC1 TMEM144 TMEM260 ACSL1 PDCD10 IRS2 AGR3 IFRD2 ENPP2 AKAP13 RNLS UBE4B BRCA1 TM9SF2 SEMA3C HDAC4 RARB PLAC1 PTPRD VEPH1 TEF TRIM52 ACTN4 NFKB1 TACR1 TMEM247 HIPK1 DLG5 LRIG3 MTSS1 SERPINA1 NSMCE1 HMGN3 AGPAT1 SFXN2 PTPRF NRIP1 CUEDC1 BAIAP2L1 FRAT2 ZDHHC1 TEAD2 TSPYL1 PFKFB3 ANXA3 KCNG4 LRATD2 MOCS1 NCKAP5 GDF5 ARFGEF1 KAT2B NR0B2 CSNK1G2 FBXO31 EDNRB ARHGAP28 RAI2 PSMD13 SLCO5A1 NBPF14 DCUN1D4 TMCC3 H4C14 TNK2 MYF6 GC ITGA2 CSRNP1 CPQ TRIP10 THBS4 CXCL9 RGS7 PKNOX1 FGGY THOC2 FXYD6 STAMBPL1 SLC24A3 NPAS2 GJB1 AK5 ZNF217 OTOS ACLY POLR3B TBX3 ELL2 ART3 PDE10A ID3 SERPINB9 ZDHHC16 SLC25A36 FZD8 UGT1A10 PPP2R5A SLC13A4 ACTB LRP4 RASSF3 TYMP SDSL HOXD8 RGMA F11R MAGI1 MARK1 ANO2 MNMIP1 FLRT2 SPINK14 GNE PTP4A2 NEK7 PRKAB2 CREBL2 ACVR2A PCCA SYTL5 TMEM64 RPS3 TREH PLAC8 GDE1 ACOX1 POLR1D RND1 PAWR OPA3 CASP8AP2 S1PR3 STC2 PTGDS NMNAT2 LRG1 NBPF1 PCK1 PGR NQO1 JUNB ICAM4 PHF14 FMOD NCOA2 SIPA1L1 SIPA1L3 TCF4 FSTL1 CSDE1 CDK14 GPHN GFOD1 LZTS2 SUCLG2 SLC22A23 DAP DCLK1 SIAH1 AKNAD1 OPCML CYP26A1 NXN PIM1 SLC38A3 YTHDC1 PDK4 FHL2 GPR37L1 SCGB1A1 FBXW7 RPH3AL SULF2 DRC2 LUM FHIP1A FOXJ3 SYNDIG1L STMND1 GALM UBXN2A PRRX1 DDC PSMD7 STK39 IGFBP7 MORN3 MEF2C CCDC63 MUSK SLX4IP EEPD1 EMILIN2 ABTB3 HCAR1 ADGRD1 IL17RD CARD10 PGM5 PXDN ASGR2 SCAF11 TMTC2 CENPA ROCK2 GOLPH3L SPINK7 STEAP3 E2F3 SLIT2 IL17RB PSD2 PTPRG BCL9 CRADD CEACAM3 ZBTB20 CSMD2 NUAK1 TMEM174 RXFP1 PWWP2B FBLN2 TRPC7 PHF5A ABCA4 EMB ATF6 ZBTB40 TGFB2 GRIA4 DHCR24 SCML4 MALL CTLA4 SMPD3 ZC3H4 MAOA GPR22 LRCH3 YPEL2 RFC1 DHX40 CXCL12 NDRG1 BMP7 NEIL2 GTF3C4 FCGRT KAZN B3GALT1 GPRIN3 FANCD2OS PLSCR2 PXYLP1 RAP1A IRF4 RHOB GAS6 PHLPP1 MAP3K7 PDP2 NR2F6 ITGB1 EIF3D PDE8B CSF3 SLC9A8 SEC24D MRFAP1 MAP3K5 MOCS2 TGFBRAP1 LYPLAL1 HEMK2 COL8A2 KCNA1 GPR157 CGNL1 ECHS1 CPN1 GLCE RASEF NME1 RBBP8 P2RY14 CHAT CNR1 ZNF507 CBX2 WNT9B HDAC11 SLC7A14 P2RX4 ZNF566 SNX3 ARID1B IGFBP3 PRKCA RYR3 IDH1 FCER1G FNDC3A EGFL6 NTM HRH1 NFE2L1 RGPD6 BTG1 TPRN MICALL1 MIA2 PPL SMG6 AK2 PAK2 ADRA1B PITRM1 GRAMD2B EPM2A SEMA3F IPO13 FSTL4 TWSG1 FOXB1 APPBP2 LRRC61 TCF21 PPIAL4A SMARCD3 ZNF587 VEGFA FOXN1 RFTN1 PRKAA2 CDC7 COL6A5 TTLL5 PTK7 SEL1L UTRN PARVA DHRS2 PTPN1 COX7A2L RABEP1 RNF144A MAT1A ELF3 SLITRK4 CACNG6 HEY2 RAB26 ROR2 CCR6 PAPSS1 C1QTNF6 ACADM DNER SMAD1 LRPPRC ZKSCAN2 SYTL4 HS3ST3A1 SALL1 CRCP MYBBP1A MITF CYP4A11 METTL24 MGST1 ASS1 MAB21L2 SLC35D1 ISOC1 FMNL1 RXRB COLGALT2 ISLR DAB2 HMGCL TBC1D22A SH3BGRL SEMA5A FSIP1 EI24 TMEM255B FGG GEMIN5 SAMD4A RBPMS PHF21B TTC27 CD81 GADD45A SPN CA8 PLOD2 ATP6V0A4 THBS2 PLEKHA7 AREL1 TUBB8 USP4 WDR26 ZC3H12C DPF3 TMEM45B OXTR PRKCD CCDC42 C1QTNF7 ECI2 WIPI1 ADGRG2 PRIMA1 FAM110C LUZP1 IER2 ATP2C2 DAPK1 IKBKG GNA14 PLEKHA5 TAB2 NHS TERT ABCA1 PJA2 THAP1 NT5M UBB PLRG1 BMP2K DSC2 ADAMTSL1 SLPI MB GLB1L2 RPL15 PRKD1 ITPR1 CRMP1 ABL1 ROBO2 SMARCE1 PRPF6 WEE1 KALRN PRUNE1 RPS6KA3 MAPKAP1 XDH SEMA4G PLCL1 RNF182 NRAP LRIG1 TRIM32 DEDD CHRM3 CACNA2D1 NEK9 PISD FMO2 CBS USP7 RASSF8 TUFT1 RFX3 GPAM ABCG2 ESR1 GATA1 PROM1 PLEKHF1 ZNRF2 PRICKLE1 UGP2 NAGS IL33 HIVEP2 ACOX3 CDC14A DCC USP36 SLC25A13 A4GALT GINS3 SASH1 RAD51D NRG1 MAP4 VWF EXT1 MBD3L2 CYSRT1 SMAD7 DUSP12 SEL1L3 DPYSL3 PCNX1 BTBD10 BMP4 PELI2 CALCR TOM1L2 PDZK1 SH3BP5 MDM2 CS EXOC4 ASIC2 LOXL2 CEP162 PKDCC FNDC4 WT1 SLC40A1 FAH RUNDC3A TM4SF5 FAIM2 AP5S1 RPE OXA1L MAP3K20 SIRT7 ELP3 XBP1 POSTN EGFLAM SNED1 CEP112 PLSCR1 CYP17A1 FBF1 MYRIP RPL3 GPRC5D RAPGEFL1 PLEKHA6 LTBP1 CDCP2 CCDC68 INTS6L FAM219A MIDN GPX7 RASGRF1 DNASE2B PCSK5 SCARB1 SLC12A8 CLDN10 ASAP1 INTS13 TJP1 GNMT SERP2 MRPL19 NTF3 GAL3ST1 TXLNB CYP2B6 FADS2 LPP ARHGEF17 TEAD1 ZNF608 ACAA2 SLC35G1 SLC25A30 ITIH2 AGTR2 CBFA2T3 ERLIN2 ETNK2 NDRG2 TRIQK JAK2 FABP9 AMPD3 EYA2 CHD9 AGT MED13L MYH13 ZSWIM2 PLSCR4 B3GAT1 CYP3A5 HSD11B2 EPS15 NKAIN1 PGRMC2 ASPA SERBP1 PPP2R5C TP53 AK3 DHRS7 TAT PIK3AP1 SEC14L2 ZNF827 BBOX1 MKNK2 AKAP1 FOXO1 MYEOV GATD1 PRDX6 SGK3 SLC25A42 AGR2 NCOA7 PREP PI4K2A TMCO4 MGAT5 CDKN3 MAML3 NLRP3 DNAJC15 HAGH BLNK TAMM41 TP53I11 SAA1 CDKAL1 SFXN1 PLG APOF FGF2 PALLD MEX3C MAP6D1 B2M GREM2 AKAP7 EXOSC2 CRISPLD2 SEPHS2 PRSS23 H3-3B SENP6 PLIN2 PREX2 CRY1 GFRA1 MYD88 PRPS2 PGRMC1 RBM4 GOT2 SIGMAR1 NBPF10 PTGFR CRKL RUSC2 NBPF3 PSMB10 RAB43 SDK1 ADD3 SLC28A3 PTOV1 QTGAL HPGD HNF1A DENND2C CCNH SLC33A1 EDN1 ZNF281 RHOBTB1 NUDT12 CRTC3 PLCE1 DIPK1A TCEAL9 ATP5MG LRFN2 RGS3 CDON OR6B3 MICAL3 FAHD2A SNAI3 ARGLU1 PAG1 TFAP2C ATF3 FOXK1 PER1 ENG BTBD3 IGFBP4 MYCBPAP THEMIS FBXO32 RWDD3 NAGLU ANK3 MPZL2 INF2 ZNF503 CTDSPL F3 PKIB CSRNP3 EDA2R ILF3 ABHD12 GPRC5C ATP8A1 FBN2 USP24 SOX5 ETFB FNDC1 ALDH3B2 UBL3 PLEKHH2 TWIST2 CMSS1 IL12B COQ8A ANO1 FLNB ATP1B1 A1BG PLXNC1 ANXA6 SYNE1 MFGE8 GULP1 CARD11 NEK8 RBMS1 MCU MIDEAS CMIP TENM3 DHRS3 HSPB8 PTPN22 EEF2 EMILIN1 B4GALT1 NFKBIA FRG1 F2R AFAP1L2 HTR2A SMYD3 HNRNPLL CISH SORCS2 SYT1 SPRED1 EDEM1 ZNF600 SMCO4 GATAD2B RABGGTB ZFHX3 ANTXR1 MGMT HSD17B8 DDIT3 DRD3 ABCD2 SLC16A9 EGR2 BTBD9 SAXO1 ZMAT4 MAP2K7 ARG1 SLC29A1 GGT5 SPPL2A KANK1 HOXC6 TRAM2 DPAGT1 CEP128 EEF1B2 PANK3 MYT1L RAB30 MBNL1 ZNF366 VLDLR DPP4 CORO2B NECTIN3 MTCL1 CPXM2 POTEB FXN TTC14 FN1 TG CLPSL2 PELO MYO1E RHOH RABGEF1 CA13 STAT3 CYP1B1 WHRN BCL7B ADH7 EXOSC8 TDRD1 CD44 BCAN ABCC11 CKB CABIN1 TRIM55 IMP4 ABCB11 ZC3HC1 PRRG1 IRX5 ATP6V0C NAV3 GLCCI1 MTHFD1L COL6A3 ADORA1 PGGHG GRHPR IQSEC3 NDST1 ACAD8 NEK10 CYP4F8 CRYBB3 NBPF8 PDE3A RORA VASN MED12L MLF2 SYT12 SPOP TPD52L1 CCDC80 XPNPEP1 RAB9A GUCA2B SPTY2D1 TF ENSA GAL3ST4 ANGPT4 SH2D4A PIP CAMK2D EIF2S2 CCN5 MCTP2 GALNT18 GREB1 SH3PXD2A VCL ACO2 ALG14 TUBA1C SLC22A6 HOMER1 MTA1 IFNK ATG4C AFP COL15A1 GPLD1 IFNAR2 HSF2BP FOS ANTXR2 EIF4EBP3 AS3MT ANKRD28 LYN ZNF365 ABCG8 LRRC69 PRL ARHGAP20 CCNI SLC38A1 CPSF6 IL17RA FNBP1 STC1 DCN ELOVL6 OPTN EFHD1 ACOX2 GRK3 LTA4H EPB41L2 PTPRM HIVEP1 FXYD7 MAN1A1 IER3 GSE1 NFATC2 SLC27A2 HYAL1 EBAG9 TUSC1 POLRMT ATG3 SLC7A8 VAMP5 CXCL1 MTUS1 MR1 ZBP1 COL6A2 PPIA TMEM14C PKNOX2 PCOLCE2 PITPNB GOT1 APTX FNTB GCLC SERPINB1 OXT DRC11 ALCAM KAT6B NR3C1 SOCS7 GBE1 CTSD MEIS1 PLEKHA2 CHD1L APBB2 SERPINA6 ADAMTS2 FLVCR2 ZNF536 CASZ1 CERT1 RMND5B RBPJ CERK PEMT IPO5 RNF207 CYRIA NME8 TBC1D4 CLMN DOCK7 HDHD5 IKBKB SVIL FREM2 ABCC3 HOXB3 TCF23 MYOT ADGRF1 PAPPA2 SCUBE1 BCAS1 ANKFN1 LRRC17 NBN WBP1L ARHGAP42 TPRG1 AHNAK IRAK2 DUSP26 FGD4 RAB6B EPHA2 SEMA4B ZNF644 PRKAG2 SH3GLB1 ZFAND3 MRC2 SEMA4A COLEC10 RASA3 OSBPL7 SHISA3 OLFML2A CPT1A SLC44A3 PDE4D PROS1 CALD1 SCGB3A1 SH3GL2 ADAMTS18 THRB THSD4 PPP1R12A SLC7A10 ZCCHC10 DDO CYP2A7 ID2 PCNX4 MRPL33 PTPA OVGP1 CPLX2 SELENOK PSMA1 CORO2A CDKN2B MAPK14 GAREM1 RS1 ZNF358 PHLDB1 PPP1R2 JAZF1 FRAT1 GPD2 NKIRAS1 CAV2 ESR2 HHAT PCMT1 DHX16 GXYLT2 FBXO7 MYB DNAJC12 SCARB2 LONRF1 DOCK9 TACC2 DPP6 FAXDC2 NUP210 NAT2 ZNF704 IRF2BP2 CLIC4 TTPA TUBA1A MGA CLCA2 ABHD11 MYBPC1 ZNF385A CRYL1 PTK2B ELMO1 FEZ2 SPOCK1 EPRS1 CLDN14 BST2 PSEN2 DNAH11 SORBS3 GCLM DOCK4 COL1A2 TFF1 F12 GLI2 SMOC1 TUT7 ODF1 DST NFIC DDHD1 SMOC2 NTN1 EEIG2 NSMF RYR2 CDRT4 PLEKHB2 SLC30A5 COL8A1 SALL4 ANKRD30B SLC12A4 DYNC1I1 IGF1 CPB2 IMMP2L IRAG1 SPRY4 TLL1 SPRY2 NR1I3 TIA1 CLDN23 FKBP4 ME3 ZHX3 MCM3 FAM174B HABP2 RAMP2 ABCD4 CAPN8 CCDC71L BACE2 SLC16A10 PTMA BMPER GAB2 ADGRE5 SLC45A1 CMKLR1 CYP2R1 SREBF1 FGB COX7A2 ADAMTS6 C3 GHR PGF CDH11 CBL GLIS1 NARS1 NOG RTN4 TMEM229A PPCDC DFFA RHBDD1 TIPE3 HYAL3 PATJ TM7SF2 ZC2HC1C NT5C2 PSMC4 GLA NBEA EFNA5 FHIT FYN SPRED2 SCYL1 WDR83 GPT HRAS PCSK4 SLC39A8 SDS PLEKHA8 DLL1 ACTBL2 ST3GAL1 MME AKR1A1 PEX14 ZCCHC8 ERMP1 S1PR5 BABAM2 RRBP1 STK35 ZNF496 RET TGM6 SS18 STARD13 KCNH2 VPS13B LRP1 DMGDH LSM14A ZFPM1 PROK2 UNC13D DHX35 BANP PLD1 FAM53B TENM4 MASTL MMD CSF2RA QPRT CACNA1D RAP1GAP FAM117B HBEGF FRZB ADGRG6 INMT HMCES EFR3B POLR1F SYTL2 PDE4C PTPRS ZNF529 RBP2 HDAC8 TOP2B NAV2 GNS HOXA10 KCNMA1 CHMP1A GPX3 EFCAB3 RECK CDH13 GPX4 SERPINA3 ZFP36L1 ULK4 BCL3 ADGRA1 APOA2 P3H2 S1PR1 EMCN SEC24B DYRK2 NFIL3 PRKCB IGSF10 ADCY2 SFRP1 SERPIND1 ASGR1 SMOX TSC22D3 SPHKAP PPP1R3C HMGCLL1 GPR156 NQO2 PANK1 PTGES TTLL2 FER EIF3C C2CD2L RHBDL2 ZMYND8 UBE2R2 SIRT3 NMUR2 SERPINE1 ZBTB7C RCHY1 ATP2B4 TPM3 SEMA6A AMOTL2 TNS3 SH3BP4 SLC6A2 HTRA1 SLC38A12 FBXW8 SH3GL1 ENPP6 LSM4 KIAA1217 ANXA11 PIK3CB SC5D KATNAL1 REEP5 TECTA N4BP3 BPHL PI15 MYH10 SLCO2A1 FGF9 FGF18 PTPRU COX6C PPM1H PRKCE GRAMD1A PON1 MREG PCSK6 FAM114A1 CYTH3 TNRC18 ANKRD13D CLSTN1 NUDT7 SOD1 TYW1 GDF10 PPP1R12B CTR9 SEC14L4 GAS2 NELL1 GPR65 RAPGEF4 ANGPTL4 TMT1A AUTS2 CRIP2 P2RY2 ERCC6L2 ELL PIGB H3-4 ABCB6 GSX1 MICB LONP2 ENTREP1 STAG1 GPR39 CNTNAP1 ANPEP PTGFRN HUNK GLIS3 UMPS DNAJB6 RORC TRAF3IP2 CCDC69 TIAM2 TTF2 TAGAP CTU1 WWP2 RASGEF1B CGN NLN SAA4 SLC20A2 CRABP2 COL6A1 DEFB109B ACOXL COL26A1 MYOF SULT1A1 SLC35A5 JAG1 SPO11 ARHGAP18 NT5E TM6SF2 RALY FRMD6 MC2R CLXN TGFA RPRM RNF7 IRF8 LY86 EIF3L WDR81 CA3 RGS6 ANXA2 AHCY ALDH2 GMFB SLC16A6 KCNK2 ABLIM1 TNFRSF11B GALNTL6 SLC25A26 ABCA7
